Source: Rummagene, which extracts columns of genes from supplementary tables. Genes are given as human symbols even where the study used another organism, and not in the table's order.

Genes (12): ABHD8, AIM2, ANXA1, DDX54, EAF2, FASN, LDLRAP1, N4BP2L2, PGAP3, RHOT1, SNPH, SNX2
Column: CNS-30-e14484.nxml-TABLE_1-Gene_name

Genes (13): ABHD8, ACTB, AIM2, ANXA1, DDX54, EAF2, FASN, LDLRAP1, N4BP2L2, PGAP3, RHOT1, SNPH, SNX2
Column: CNS-30-e14484-s001.docx-0-Gene

Paper: PMC10848073
